Source: Rummagene, which extracts columns of genes from supplementary tables. Genes are given as human symbols even where the study used another organism, and not in the table's order.

Genes (183): JCHAIN, LGR6, ITIH1, APOA4, FGG, C8A, PPIC, FGFBP1, MUC1, LALBA, PTGDS, CFB, LTF, HBB, TNFRSF6B, TTR, PDCD6IP, AGT, FGB, PRDX4, NT5E, C4A, ITIH4, SDCBP, CSN2, VTN, RNASE1, FETUB, C8G, GAPDH, LRG1, CHRDL2, C1R, B4GALT1, C8B, C7, LPO, COL14A1, CRISP3, PLG, CST3, CLU, PROM1, CFD, CHI3L1, HSPA8, CFH, TPI1, APOE, QSOX1, LDHB, LRP2, FN1, CFI, KRT6A, MATN3, CTSD, HPX, FASN, CDH1, CD14, GGT1, CTSS, LCN2, APOA1, PPIB, THBS1, ERAP1, FOLR1, CP, PLIN2, RNASE4, ACTC1, SPP1, PPIA, CUTA, C9, ABCG2, IGFBP7, LIPG, CD81, OLFM4, AMBP, SCN2A, C6, DHRS1, A2M, OS9, PGLYRP1, CRTAC1, HSPG2, MFGE8, SERPING1, CLEC3B, MUC20, GNB1, NPC2, HSPA5, LBP, SERPINA1, CYB5R3, NUCB2, KNG1, MCFD2, ALB, CTSZ, GANAB, RHOC, ITIH2, PIGR, XDH, CD5L, SDF4, SDS, AZGP1, FGA, SAA1, PKM, SLC34A2, ADAM10, RAB39A, EEF1A1, PFN1, H2AJ, TUBA4A, GPC4, HHIPL2, AMY2B, CRISPLD2, NRP2, FOLR2, SERPINF1, GRN, NUCB1, FABP3, APOH, CREG1, CHID1, C3, GPRC5B, CD9, TF, CD36, SLC28A3, BTN1A1, KRT10, SERPIND1, CD177, SERPINF2, IDH1, B2M, AHSG, CIDEA, A1BG, LPL, HPN, CSN3, C1S, ATP5MK, DAG1, ABO, ENO1, GSN, ACTBL2, SPOCK1, SIL1, KRT1, IL18BP, ANXA2, CSN1S1, CFL1, GP2, MSTN, RNASE2, SERPINC1, HTRA1, ATP6AP1, LAMC1, HP, F2, CST6, GC, VWA1
Column: glyco-2024-00031-r1_supplementary_table_si_cwae062.xlsx-Supplementary_Table_S1-Unnamed_11

Paper: PMC11319639
